Paper: PMC13607267
Gene lists read by software from the paper's tables and supplementary files (Rummagene). Names were converted to human gene symbols, whatever the organism studied; row order is not kept.

Column: v1.xml-Table_1-Protein
Genes (5): TLR2 LTF HP MUC15 MUC1
